Paper: PMC12371956
Gene lists read by software from the paper's tables and supplementary files (Rummagene). Names were converted to human gene symbols, whatever the organism studied; row order is not kept.

Column: dermatopathology-12-00024.nxml-Table_1-Gene
Genes (9): PTPRD INSR FGFR2 CTNNB1 CUX1 SLIT2 NOTCH3 SPTA1 INPP4B
